Paper: PMC8121927
Source: Rummagene, which extracts columns of genes from supplementary tables. Genes are given as human symbols even where the study used another organism, and not in the table's order.

Column: 41598_2021_Article_89542.nxml--Primer
Caption: Switzerland for 45 cycles. mRNA expression levels of tumor necrosis factor alpha (TNF-α), interleukin **1**  Primer sequencesRPS15GAPDHPPIATNF-αIL-1βIL-8IL-18CYP7A1CYP27A1NTCPBSEPASBTFGF19IBABPOSTαOSTβ
Genes (10): CYP27A1 CYP7A1 FGF19 SLC10A2 IL18 SLC10A1 GAPDH RPS15 ABCB11 PPIA
